Paper: PMC5333395
Source: Rummagene, which extracts columns of genes from supplementary tables. Genes are given as human symbols even where the study used another organism, and not in the table's order.

Column: 13072_2017_116_MOESM2_ESM.xlsx-Table_S1-Overexpressed_KDM
Genes (9): KDM3A, KDM4A, KDM4B, KDM4C, KDM5A, KDM5B, KDM5C, KDM5D, KDM6B
